Paper: PMC11292363
Source: Rummagene, which extracts columns of genes from supplementary tables. Genes are given as human symbols even where the study used another organism, and not in the table's order.

Column: main.nxml-Table_2-Antibody
Genes (6): AQP5 STAT6 MUC6 TACSTD2 ATF3 TFF2
